Paper: PMC5145000
Gene lists read by software from the paper's tables and supplementary files (Rummagene). Names were converted to human gene symbols, whatever the organism studied; row order is not kept.

Column: nihms793138.nxml--Gene
Caption: gene-based tests, several loci were significantly associated with erythrocyte traits in the discovery sample (**Table 2**)  Top results for gene-based tests in the discovery and replication samplesGeneEPOHFEG6PDNLRC3ITFG3ANK1HBS1L
Genes (18): APOE, ATR, BTBD8, CEP89, COL22A1, FADS2, IL17RA, IL33, IQCJ, IRF1, MACF1, NLRP12, S1PR4, SEC14L1, SEC24D, SHROOM3, TMC6, ZSCAN31

Column: nihms793138.nxml--Unnamed_1; NIHMS793138-supplement-Suppl_tables.xlsx-S9a-Unnamed_1
Genes (7): ANK1, EPO, FAM234A, G6PD, HBS1L, HFE, NLRC3

Column: NIHMS793138-supplement-Suppl_tables.xlsx-S6-Unnamed_1
Genes (137): ABO, ACKR1, ACOXL, AKIP1, ALDH2, ALOX5, ANK1, ANKRD35, AP3D1, APOE, ARHGEF3, ARK2N, ARPC2, ATP2B4, ATR, ATXN2, BAK1, BBS7, BCL2L15, BCL9, BTBD8, CACNA1C, CALR3, CCND3, CD247, CDK6, CEP89, COL22A1, CORO1B, CRHR1, CTTNBP2NL, CXCL2, DENND2C, DENND4A, DNAAF8, DNM3, EHD3, EPO, EPS15L1, ERG, FADS2, FAM234A, FBXO7, FLG, FNTB, G6PD, GALP, GCDH, GMPR, GP1BA, HECTD4, HFE, HK1, HLA-DOB, HMOX2, IDH3G, IKZF1, IL17RA, IL33, IL33R, IL38, IQCJ, IQGAP3, IRF1, IRF8, ITGA4, JMJD1C, KCND3, LUC7L, MACF1, MARCHF8, MED24, MLEC, MMP25, MMP26, MOG, MUC22, MYB, NAA25, NAALAD2, NCAPH2, NLRC3, NLRP12, NOTCH2, NPRL3, NRG4, NUTF2, OLFML2B, P2RY6, PGS1, PIEZO1, PLCB4, PPCDC, PRKAA2, PRKAG2, PRKCE, PSMD3, PTGR1, PTPN11, RASA2, RCL1, S100B, S1PR4, SBF2, SCO2, SEC14L1, SEC24D, SH2B3, SH3GL1, SHROOM3, SKIC8, SMOC1, SPAG17, SPTA1, STXBP6, SYCE2, TERT, TFR2, TFRC, THPO, THRB, TIMM23, TMC6, TMCC2, TMEM79, TMPRSS6, TPM1, TRAF4, TRIM58, TYMP, UBE2L3, UBE2Q1, UBTF, UBXN6, XPO7, XRN1, ZAN

Column: NIHMS793138-supplement-Suppl_tables.xlsx-S7-Unnamed_4
Genes (21): APOE, ATP13A5, ATR, BTBD8, CEP89, COL22A1, DRC7, FADS2, IL17RA, IL33, IQCJ, IRF1, MACF1, NHSL2, NLRP12, S1PR4, SEC14L1, SEC24D, SHROOM3, TMC6, ZSCAN31

Column: NIHMS793138-supplement-Suppl_tables.xlsx-S8-Unnamed_1
Genes (11): ANK1, BTBD8, EPO, FAM234A, G6PD, HBS1L, HFE, IL17RA, IQCJ, NLRC3, S1PR4

Column: NIHMS793138-supplement-Suppl_tables.xlsx-S9b-Unnamed_1
Genes (5): BTBD8, CXCR2, IL17RA, IQCJ, S1PR4

Column: NIHMS793138-supplement-Suppl_tables.xlsx-S10-Supplementary_Table_10_Signals_in_previously_known_GWAS_regions
Genes (5): ANK1, EPO, FAM234A, HBS1L, HFE

Column: NIHMS793138-supplement-Suppl_tables.xlsx-S11-Unnamed_7
Genes (85): ABCF1, ABT1, ACAA1, ALAS2, ALDH8A1, B4GALNT4, B4GALT3, BTN2A2, BTN3A2, CA1, CD5, DAGLA, DEFB127, DMTN, DNAJB2, ESPN, FADS1, FADS2, FADS3, FAM47E, FBXO7, FIS1, GPX5, GUCD1, H2BC12, H3C11, HBG1, HBG2, HBS1L, HFE, HLA-DRB5, HLA-E, HLA-F, HLA-G, IL1RN, IL36G, IL38, IRF1, KEL, LDLR, MACF1, MDC1, MT2A, P4HA2, PABPC4, PDZK1IP1, PGBD1, PHOSPHO1, PIM1, PLS1, PPP1R11, PRDX5, PSD4, RAD50, RAP1GAP, ROGDI, RPP21, SHROOM3, SLC22A4, SLC22A5, SLC7A9, SNX31, STBD1, TMEM109, TMEM158, TMEM258, TMPRSS9, TPGS2, TRIM10, TRIM58, TSPAN13, UBXN6, USP53, VARS2, VWCE, XK, XRN1, ZKSCAN3, ZKSCAN4, ZNF165, ZSCAN16, ZSCAN23, ZSCAN26, ZSCAN31, ZSCAN9

Column: NIHMS793138-supplement-Suppl_tables.xlsx-S11-Unnamed_21
Genes (84): ABCF1, ABT1, ACAA1, ALAS2, ALDH8A1, B4GALNT4, B4GALT3, BTN2A2, BTN3A2, CA1, CD5, DAGLA, DEFB127, DMTN, DNAJB2, ESPN, FADS1, FADS2, FADS3, FAM47E, FBXO7, FIS1, GPX5, GUCD1, H2BC12, H3C11, HBG1, HBG2, HBS1L, HFE, HLA-DRB5, HLA-E, HLA-F, HLA-G, IL1RN, IL36G, IL38, IRF1, KEL, LDLR, MACF1, MDC1, MT2A, P4HA2, PABPC4, PDZK1IP1, PGBD1, PHOSPHO1, PIM1, PLS1, PPP1R11, PRDX5, PSD4, RAD50, RAP1GAP, ROGDI, RPP21, SHROOM3, SLC22A4, SLC22A5, SLC7A9, SNX31, STBD1, TMEM109, TMEM158, TMEM258, TMPRSS9, TPGS2, TRIM10, TRIM58, TSPAN13, UBXN6, VARS2, VWCE, XK, XRN1, ZKSCAN3, ZKSCAN4, ZNF165, ZSCAN16, ZSCAN23, ZSCAN26, ZSCAN31, ZSCAN9

Column: NIHMS793138-supplement-Suppl_tables.xlsx-S12-Unnamed_1
Genes (47): APBA3, CACTIN, CD2, CD52, DAPK3, DOHH, DUS1L, EEF2, FERMT3, FOLR2, GADD45B, GNA11, GNA15, GNG7, HMG20B, IFT57, IGK, LMNB2, LSM7, MAP2K2, MATK, MRPL54, NDUFB10, NOC2L, OAZ1, PIAS4, PIP5K1C, PLEKHJ1, PPM1K, S1PR4, SF3A2, SGTA, SLC39A3, SMARCD3, SPPL2B, STX1B, THOP1, TIMM13, TJP3, TLE2, TLE5, TMPRSS9, WDR54, YTHDF1, ZFR2, ZNF57, ZNF77

Column: NIHMS793138-supplement-Suppl_tables.xlsx-S13-Unnamed_4
Genes (203): ABO, ACKR1, ACOXL, AFF1, AKIP1, ALDH2, ALDOA, ALOX5, ANK1, AP3D1, ARHGEF3, ARK2N, ASCC2, ATP2B4, ATR, ATXN2, BACH2, BAK1, BBS7, BCAS3, BCL9, BTN1A1, BTN2A1, BTN2A2, BTN3A1, BTNL3, C22orf31, CACNA1C, CACNA1H, CAPG, CARMIL1, CCND3, CD1C, CD1E, CD48, CDK6, CEP89, CHAF1A, CHTF18, CIAO3, CIMAP1B, COL22A1, COPA, CORO1B, CRHR1, CRNN, CRP, CXCL3, DENND4A, DHRS13, DNM3, DOT1L, EHD3, EPO, ETV3L, F8, FADS1, FADS2, FAM234A, FBXO24, FBXO7, FCRL1, FCRL3, FCRL6, FLG, FURIN, G6PD, GALP, GCDH, GMPR, GP1BA, GSDMA, GSDMB, GUCY2F, H1-6, H4C7, HBS1L, HECTD4, HFE, HK1, HLA-DOB, HMOX2, IDH3G, IFI16, IFT140, IKZF1, IKZF3, ITGA4, IVL, JMJD1C, JMJD8, LCT, LMNA, LTA, LUC7L, LY9, MACF1, MAP3K3, MAST1, MED24, METTL26, MINDY1, MLEC, MMP25, MMP26, MRPL28, MYB, NAA25, NCAPH2, NHLRC4, NOTCH4, NPAT, NPRL3, NRG4, NUTF2, OLFM1, OR10Z1, OR12D3, OR2T34, OR51I2, OR52B6, OR52E4, OR52R1, OR6K2, OR6K3, OR6K6, OR6P1, OR6Y1, P2RY6, PBX1, PDIA2, PEAR1, PGAP6, PGS1, PIAS3, PIEZO1, PPARG, PPCDC, PRKAG2, PRKAG3, PRKCE, PSMD3, PTPN11, PYHIN1, RAB3GAP1, RASA2, RCL1, RGS11, RXFP4, S1PR4, SBF2, SCO2, SCUBE2, SEZ6, SH2B3, SH3GL1, SHROOM3, SKIC8, SLAMF9, SLC17A1, SLC17A2, SLC17A3, SLC44A3, SLC7A9, SMOC1, SORCS1, SPTA1, SYCE2, TAP2, TERT, TFR2, TFRC, THPO, THRB, TIMM23, TMC6, TMCC2, TMEM116, TMEM258, TMEM79, TMPRSS6, TPM1, TPSD1, TRAF4, TRAP1, TRIM34, TRIM58, TTC24, TUBD1, TYMP, UBD, UBE2L3, UBE2Q1, UBQLNL, UBTF, UBXN6, UQCC3, WDR90, XPO7, XRN1, ZAN, ZPBP2, ZSCAN31

Column: NIHMS793138-supplement-Suppl_tables.xlsx-S13-Unnamed_6
Genes (27): ABO, ACKR1, CCND3, CDK6, CEP89, EPO, FAM234A, G6PD, GCDH, HBS1L, HFE, IKZF1, IL38, MLEC, PGS1, PIEZO1, PRKAG2, RCL1, SH2B3, SH3GL1, SHROOM3, TFR2, TFRC, THRB, TMPRSS6, TRAF4, UBE2L3
